Gene lists read by software from the paper's tables and supplementary files (Rummagene). Names were converted to human gene symbols, whatever the organism studied; row order is not kept.

Genes (12): ANXA4, B4GALNT1, CD46, DNMT3A, EGFR, EZH2, NF2, NFKB1, RAF1, SMARCA4, STAT3, TP53
Column: mmc2.xlsx-S4-BTRC

Paper: PMC11787013
